Source: Rummagene, which extracts columns of genes from supplementary tables. Genes are given as human symbols even where the study used another organism, and not in the table's order.

Genes (7): CPN1, FUT1, HP, OPN1SW, PCSK7, SERPINB3, SLC40A1
Column: main.nxml-Table_7-Traits

Paper: PMC10901082
